Paper: PMC10115222
Source: Rummagene, which extracts columns of genes from supplementary tables. Genes are given as human symbols even where the study used another organism, and not in the table's order.

Column: Table_1.docx-0-Supplementary_Table_S1_Differentially_expressed_genes_in_NAFLD
Caption: , 3 , respectively. The detailed DEGs of NAFLD or IS are listed in **Supplementary Table S1**  Click here for additional data file
Genes (112): KCNK1 RNF43 SEC14L3 SOCS1 PHLDA1 TYMS RND1 EGR1 PRAP1 EEF1A2 ADAMTS1 HBEGF KLF6 TMEM63A WNT5A AKR1B10 TMEM45B SLITRK3 SOCS3 SOCS2 CD274 FILIP1L NAMPT CRYAA PEG10 NCAM2 TRHDE CXCL9 JUNB ASPM KRT222 GADD45G CEBPD ZFP36 IGFBP2 CNN1 CEBPA GINS2 IER3 CRISPLD2 ENO3 SQLE FAM107A FGF14 AVPR1A ISM1 IP6K3 IL6 HIVEP1 FADS1 SIK1 DBP PNPLA3 RRS1 LGALS4 PIM1 FNDC5 MAMDC4 TNIK KIAA0040 PTGS2 MYC RNF152 ME1 SLC7A1 NNMT CYP7A1 VIL1 NR4A1 CISH FMO1 OXT MCM2 FOSL1 FOSB RAB26 P4HA1 APOLD1 PTX3 ELFN1 RAPGEFL1 THBS1 RTP3 SPSB1 FOSL2 EPHA2 GADD45B EMP1 TGFB3 IGFBP1 DEFA3 RASD1 LRRC31 KLF5 IL33R INHBE CDH15 FBXO2 ZC3H12A ACTG2 PNRC1 FABP4 RGS2 NR4A2 FOS NFIL3 IL1RN FADS2 PPP1R15A GRIA3 CCL2 SAA1

Column: Table_1.docx-1-Supplementary_Table_S2_Differentially_expressed_genes_in_IS
Caption: , 3 , respectively. The detailed DEGs of NAFLD or IS are listed in **Supplementary Table S1**  Click here for additional data file
Genes (97): TPST1 LILRA5 APRT CEACAM8 CYP1B1 NELL2 LIN7A ICAM2 RRS1 S100A12 GOLGA8A SRPK1 PDZK1IP1 PRRG4 FLT3LG C12orf57 TLR5 CD79A ZNF438 SPOCK2 MAL DYSF SLC26A8 SLC22A4 PGLYRP1 ADGRG3 NFIL3 ECHDC3 CD247 IL2RB HSDL2 FKBP5 CPD ZNF467 CR1 GYG1 DHRS3 LEF1 KCNJ15 BCL2A1 ITM2C DEFA4 TLE5 LY96 TXN KIF1B IL7R OLFM4 EVL ACSL1 CLEC5A ORMDL3 PRSS33 F5 GZMM LRG1 TMEM88 FOLR3 CA4 ANXA3 MMP9 FGD4 SLC49A4 LHFPL2 SIPA1L2 NOG CCR7 TRIB2 S100P CD163 FCGR1A GZMK HAL TMC6 FCRL3 MBOAT2 CASP5 SLC22A15 MCEMP1 CLEC4E NCR3 TCN1 PTGS2 PLEKHA1 FCMR IRAK3 IL18RAP HAPLN3 BAZ2B CLEC4D TCL1A MRPL41 NDUFB3 PLXDC2 ORM1 FAM174C HP

Column: Table_1.docx-2-Supplementary_Table_S3_The_correlation_analysis_between_candidate_genes_and_immune_cells_1
Caption: , 3 , respectively. The detailed DEGs of NAFLD or IS are listed in **Supplementary Table S1**  Click here for additional data file
Genes (5): FCGR1A PTGS2 MMP9 RRS1 S100A12
